Paper: PMC3213093
Source: Rummagene, which extracts columns of genes from supplementary tables. Genes are given as human symbols even where the study used another organism, and not in the table's order.

Column: pone.0026122.s004.xls-mir34a_MAZ_P53-GeneSymbol
Caption: of the genes. This analysis identified 43 genes with putative binding sites for miR-34a (**Table S3**)  Genomatix ModelInspector results and miR-34a targets. The file consists of 5 sheets. The MatInspector table lists the transcription factor matrices (Matrix Family), the enrichment p-value for potential binding on the promoters of the differentially expressed genes (P-value), the overall number of matches (No. of matches) and the number of promoters with predicted consensus (No. of sequences). The other tables report the differentially expressed genes that are targeted by miR-34a (mir34a table), the miR-34a targets under the control of p53 (mir34a+p53), MAZ (mir34a+MAZ) or both (mir34a+MAZ+p53). The columns of these tables are as in table S1.(XLS)  Click here for additional data file
Genes (29): COL21A1, PPP3R1, SIM2, SLC24A2, ADORA2A, PTPN18, CEP250, PTPRD, TUBG1, AKTIP, TMEM41A, GPATCH8, GPS2, CCDC57, MMP17, DLG2, SENP2, TP53INP1, POLG, CFAP298, DBF4B, WDTC1, SPRED1, STX16, FLT4, IMPDH1, ATP8B2, BTBD3, ENTPD1

Column: pone.0026122.s004.xls-mir34a_MAZ-GeneSymbol
Genes (7): CORIN, COL8A2, NETO1, NEFH, RASL11B, CDC40, SLC12A2

Column: pone.0026122.s004.xls-mir34a-GeneSymbol
Genes (43): PTPRD, TP53INP1, GPATCH8, AKTIP, DFFA, ADORA2A, NEFH, IMPDH1, SLC12A2, CCDC57, GPS2, NDP, NETO1, COL8A2, PPP3R1, MMP17, CEP250, COL21A1, PYCR2, DLG2, HCN3, CDC40, SIM2, CFAP298, CADM2, RASL11B, WDTC1, FLT4, SENP2, DBF4B, SPRED1, CORIN, ZNF302, TMEM41A, TUBG1, SLC24A2, GALNT1, POLG, BTBD3, ATP8B2, STX16, PTPN18, ENTPD1

Column: pone.0026122.s002.xls-mir34a_sig_none001_txt-GeneSymbol
Caption: expression. As many as 190 genes were retrieved as differentially expressed between these groups (**Table S1**)  Differentially expressed genes. The table contains the 190 genes (in rows) differentially expressed in low versus high miR-34a expressing tumours. The genes are ordered according to the decreasing log2 fold change. The gene names (GeneName column), the gene symbol (GeneSymbol column) and the Entrez Gene IDs (EntrezGeneID column) are provided. Additionally, the log2 fold change (logFC column), the average expression throughout the dataset (AveExpr column), the t-test values (t column) and the p-values (P.Value columns) are also reported.(XLS)  Click here for additional data file
Genes (133): CS, RIPPLY3, PIGP, HEPH, REC114, ABHD17A, DCP1B, FIG4, C1QTNF3, PRAMEF12, HCN3, CCDC159, LIN28A, RFNG, RPL38, LRRC17, TRA2A, DBF4B, ZBTB41, DLG2, SPRED1, ROPN1L, DENND4A, BTBD3, PYCR2, OR5D13, AKTIP, TMEM41A, ENTPD1, ATP8B2, NETO1, PSMC3IP, USP8, TUBG1, SALL4, STX16, TNIP3, PTPRD, BEND6, FGD4, HTR3E, EXOSC1, RSPH10B, ZNF575, DFFA, TP53INP1, WDTC1, ERCC3, AURKC, PLXDC2, CCDC57, ACSS3, FLT4, NUDT6, PSMD4, RASL11B, PRR5L, PDP1, NEURL2, THOP1, COASY, GLYATL1, SEMA6B, SVBP, NDP, CEP250, CCN4, METTL13, KCNJ13, ASPSCR1, GALNT1, TM9SF1, ACSM4, GET4, SIM2, GPATCH8, NME8, SLC12A2, MAN1A1, TAS1R1, TNFAIP6, ORC3, COL21A1, MRPL43, DYDC2, MRPS24, GPS2, POLG, CORIN, TIAM2, COL8A2, PTPN18, OR4Q3, RABGGTA, KIF26B, OCLN, INSL6, LAMTOR2, IMPDH1, CFAP298, RANBP3L, DRD4, PLEKHF2, SLC36A2, ACOT1, NEFH, ZNF302, CDK11B, S100G, DNMT3A, RAB6C, IDH3B, SLC25A3, H4C14, LYG2, SLC35G4, BSND, CHMP2A, KCNV1, TNFSF4, SLC24A2, CHRM2, CADM2, HBD, ENGASE, TEX11, SENP2, ASAP2, MMP17, CDC40, PPP3R1, ADORA2A, FAM90A1
